Paper: PMC8657611
Source: Rummagene, which extracts columns of genes from supplementary tables. Genes are given as human symbols even where the study used another organism, and not in the table's order.

Column: ijms-22-12997.nxml--Primers
Caption: to the manufacturer’s protocol. The primer sequences used in this study are listed in **Table 1**  List and sequences of mouse primers used for RT-PCR analysisβ-actinGFAPGFPMAGMAP2MBPnestinNFPLPSox2Tuj1
Genes (6): NES, MAP2, GFAP, MBP, MAG, NFASC
